Paper: PMC6590778
Gene lists read by software from the paper's tables and supplementary files (Rummagene). Names were converted to human gene symbols, whatever the organism studied; row order is not kept.

Column: pone.0210930.s002.xlsx-Sheet1-Supporting_Table_1_Sequences_of_primers_used_for_PCR_analysis
Caption: List of primer sequences for RT-qPCR.(XLSX)  Click here for additional data file
Genes (5): FAS CRTC2 G6PC1 SIK1 PCK2
